Paper: PMC10883559
Gene lists read by software from the paper's tables and supplementary files (Rummagene). Names were converted to human gene symbols, whatever the organism studied; row order is not kept.

Column: pone.0298787.s006.xlsx-Sheet1-Biomarker; pone.0298787.s007.xlsx-Blood_Unadjusted-biomarker; pone.0298787.s007.xlsx-Blood_Adjusted-biomarker; pone.0298787.s007.xlsx-Blood_Adj_Virally_Supp-biomarker; pone.0298787.s008.xlsx-Blood_Adjusted-biomarker
Genes (11): CHI3L1 S100A8 CD14 IL6 CD163 CXCL9 CCL5 CRP BDNF CCL2 IL18
